Paper: PMC8016872
Gene lists read by software from the paper's tables and supplementary files (Rummagene). Names were converted to human gene symbols, whatever the organism studied; row order is not kept.

Column: 41467_2021_22337_MOESM9_ESM.xlsx-S10-Unnamed_1
Genes (5): CDH1, REPIN1, SNAI1, VIM, ZEB1
